Gene lists read by software from the paper's tables and supplementary files (Rummagene). Names were converted to human gene symbols, whatever the organism studied; row order is not kept.

Genes (22): DAAM1 DAAM2 DVL1 DVL2 DVL3 FZD7 MINK1 NOS1AP PRICKLE1 PRICKLE2 PRICKLE3 PRICKLE4 RHOA RNF41 ROCK1 SCRIB SMURF2 SQSTM1 VANGL1 VANGL2 WNT11 WNT5A
Column: jcm-12-00411.nxml--Gene
Caption: a thousand patients, all PCP-related genes are mutated in less than 1% of cases (**Table 1**)  Prevalence of alterations in planar cell polarity genes in breast cancer patients. Data are from TCGA. FSs: frameshift mutationsWNT5AWNT11FZD7VANGL1VANGL2PRICKLE1PRICKLE2PRICKLE3PRICKLE4DVL1DVL2DVL3DAAM1DAAM2SCRIBRNF41NOS1APRHOAROCK1SQSTM1MINK1SMURF2

Paper: PMC9864096
